Paper: PMC9528698 (part 44 of 51)
Source: Rummagene, which extracts columns of genes from supplementary tables. Genes are given as human symbols even where the study used another organism, and not in the table's order.

Column: NIHMS1835045-supplement-Supp_table_27_4.xlsx-PVneg_control-Gene
Genes (19): ARL15, ATP10D, BACH2, BICC1, CDK6, CSAD, DNAH11, FOXQ1, MOB3B, MTSS1, NAALADL2, NPPB, PID1, PLEKHG1, PLXDC2, SLC38A11, SLC6A1, XKR6, ZNF704

Column: NIHMS1835045-supplement-Supp_table_27_4.xlsx-RBM20_control-Gene
Genes (37): ARGLU1, ARHGAP10, ATP10A, ATP10D, CCN1, CCN2, CNNM2, CSAD, DACH1, DOCK9, DOK6, FLT1, FOXN3, FUT8, HAPLN2, HES4, KCNAB1, LRFN5, MTSS1, MYOF, NOS1AP, PID1, PLA2G4A, PLD5, PLXDC2, PTPN13, RASAL2, RCAN2, RRAS, SCN7A, SGMS1, SLC24A3, SLC38A11, SLC6A8, SVEP1, TIPARP, ZNF704

Column: NIHMS1835045-supplement-Supp_table_27_4.xlsx-TTN_control-Gene
Genes (182): ABCA10, ABCA5, ABCA6, ABHD3, ABTB2, ADAM33, ADARB2, AFF1, AFF3, AKT3, ALDH1L1, ALDH1L2, ANKRD33B, ANKS1A, ARGLU1, ARHGAP10, ARHGAP44, ARHGEF7, ARL15, ATOSA, ATP10A, ATP10D, BEND7, BICC1, BICD1, BMP2, BTRC, C2CD5, CARMIL1, CCDC28A, CCND3, CCNH, CDK8, CDS2, CEP350, CEP95, CLMN, CPEB3, CPM, CSAD, CSRNP3, CTDSPL, DENND1A, DENND3, DIP2C, DNAI4, DOCK11, DOCK9, DOK6, ECHDC2, EFNB2, EGFR, ERC1, EVA1C, FAM149A, FBXO32, FBXO34, FBXW4, FGFR1, FHL5, FILIP1, FKBP5, FLT1, FOXN3, FOXO1, FOXO3, FUT8, FYN, GHR, GLYATL2, GRB10, GSAP, HAPLN2, ICA1L, IL1RAPL1, IRAK3, ITGA4, JADE1, JAK1, KALRN, KAT2B, KCNAB1, KCNQ3, KIF13A, KLF12, KLF15, KLF7, LAMA2, LAMB1, LARGE1, LPGAT1, MAN1A1, MAP3K3, MAPK10, MB, MBOAT1, MED13L, MERTK, MOB3B, MTARC1, MTSS1, MYO5A, NAALADL2, NCOA2, NCOA3, NCOA7, NFASC, NFIA, NHSL1, NPAS3, NPPB, NRK, OSBPL9, P2RY14, PAM, PCDH9, PID1, PIP4K2A, PLD5, PLXDC2, PLXNA2, PPIP5K2, PPP1CB, PREX2, PTPN13, PTPN14, PTPRG, PWWP3B, QSER1, RAB8B, RABL6, RAPGEF5, RASAL2, RBM33, RCAN2, REPS2, RGS7BP, RNF115, RNF180, RPS6KA2, SAMHD1, SCN7A, SGMS1, SHOC1, SIL1, SLC25A29, SLC38A11, SLC38A2, SLC4A7, SLC9A9, SPSB1, SRGAP1, SSBP3, STK39, TAF5L, TBC1D1, TBCK, TENT4B, TFDP2, THSD7A, TIPARP, TLK1, TMTC1, TNS3, TOGARAM2, TOX2, TPM1, TRABD2B, TRIM22, TRIM5, TRIO, TTC21B, TUBGCP5, UPB1, UPP2, VRK2, WDFY3, ZBTB16, ZFAND5, ZNF385D, ZNF704, ZRANB1

Column: NIHMS1835045-supplement-Supp_table_35_8.xlsx-LMNA_control-Gene
Genes (117): ADIPOR2, AKAP12, ANKRD20A1, AP1S1, ARHGAP26, ARRDC2, ATG4A, ATOH8, ATP1A1, BAIAP2, BORCS8-MEF2B, C1orf56, CA8, CADPS2, CCND3, CDC42SE1, CDK14, CHST7, CLIC3, CNTRL, COL25A1, CORO2B, CPAMD8, CSRNP1, CYB5D1, CYP4B1, CYP4X1, CYP4Z1, DCAF11, DDIT4, DENND3, DNAI4, DOCK9, EGFR, ELMO1, ERN1, ESYT2, F2RL3, FERMT3, FGD4, FGFR1, FILIP1, FKBP5, FOXO3, FSIP2, GPIHBP1, GRB10, GYPC, HBB, HIF3A, HYAL2, IFNGR1, IRAK3, ITGA10, ITGA5, ITLN1, KALRN, KIAA1549, LAMA2, LDLRAD4, LIFR, LMBR1, LNX1, MAP3K6, MAP4, MB, MMP28, MT1A, MT1E, MT1M, MT1X, MT2A, MYO5C, NHSL3, NINJ2, NPPB, NSG2, NTRK2, PAM16, PDK4, PDZD2, PER1, PHF10, PLVAP, PNMT, PRKX, PRR29, PRSS23, PXDC1, RAP2A, RASL10A, RASSF1, RBMS3, RGCC, RNF115, SLC25A29, SNED1, SNTG2, SNW1, SPRED2, ST6GALNAC3, STARD3, SULT1E1, SYN2, SYN3, TACC1, TAF13, TAMALIN, TIMP3, TLN2, TMEM132C, TMEM233, TMTC1, TPO, U2AF1, ZBTB16, ZBTB7C

Column: NIHMS1835045-supplement-Supp_table_35_8.xlsx-PKP2_control-Gene
Genes (79): ALK, ARHGAP26, ART4, ATOH8, ATP1A1, BAIAP2, BTBD8, C18orf32, CAVIN2, CCL3, CCL4, CCND3, CEBPD, CLIC3, CPAMD8, CSRNP1, CTDSPL, CX3CL1, CXCL1, CXCL3, CYP4B1, DDIT4, DHRS3, DOCK9, EGFR, ELMO1, FILIP1, FKBP5, FLVCR2, FMO2, FOXO3, GALNT15, GRB10, HBA2, HBB, HERPUD1, IFNGR1, IL18R1, IRAK3, ITGA5, ITPKC, KIAA1549, LAMA2, LIFR, LNX1, LRRC3B, MAOA, MMP28, MT1E, MT1M, MT1X, MT2A, MYRIP, NRXN1, PDK4, PDZD2, PNMT, RAP2A, RASL10A, RGCC, RHOB, RND3, RNF125, SAMD13, SERPINE1, SNED1, SNTG2, SYN2, SYN3, TACC1, TAMALIN, TIMP3, TMEM132C, TMTC1, TNFAIP3, TPO, TSPAN7, VCAM1, ZBTB16

Column: NIHMS1835045-supplement-Supp_table_35_8.xlsx-PVneg_control-Gene
Genes (9): CCND3, CSMD1, FBLIM1, FKBP5, MAP3K7CL, MMP28, PDZD2, SERPINE1, TACC1

Column: NIHMS1835045-supplement-Supp_table_35_8.xlsx-RBM20_control-Gene
Genes (32): ARHGAP26, ATP1A1, CLIC3, COL25A1, CPAMD8, CSRNP1, CXCL8, CYB5D1, CYP4B1, DNAI4, FKBP5, HBB, IFNGR1, LIFR, LNX1, MMP28, MT1E, MT1M, MT2A, PDK4, RGCC, SELE, SNTG2, SYN2, SYN3, SYTL1, TIMP3, TMEM132C, TPO, VCAM1, WASF3, ZNF287

Column: NIHMS1835045-supplement-Supp_table_35_8.xlsx-TTN_control-Gene
Genes (50): ADIPOR2, ANKRD20A1, ARHGAP26, ATOH8, ATP1A1, BAIAP2, BTBD8, CCDC122, CCND3, COL25A1, CPAMD8, CSRNP1, CTDSPL, CYP4B1, DDIT4, DENND3, DNAI4, DOCK9, EGFR, ESYT2, FILIP1, FKBP5, GRB10, IFNGR1, ITGA10, KALRN, KIAA1549, KLF12, LAMA2, LDLRAD4, LIFR, LMBR1, MAP4, MMP28, NINJ2, NPPB, PDK4, PDZD2, PRKX, RGCC, SNTG2, SYN3, TAMALIN, TIMP3, TLN2, TMEM132C, TMEM63A, TPO, TTC7A, ZBTB16

Column: NIHMS1835045-supplement-Supp_table_20_4.xlsx-LMNA_control-Gene
Genes (856): ABAT, ABCA5, ABCC5, ABI3BP, ABLIM1, ABLIM3, ACER2, ACSF2, ACSL1, ADAM23, ADAM32, ADAMTS3, ADAMTS8, ADCY2, ADCYAP1R1, ADD3, ADGRD1, ADGRG7, ADGRL2, ADRA1B, ADSS2, AFAP1L2, AFDN, AFF3, AGMO, AGO2, AIDA, AKAP11, AKAP13, AKAP7, AKT3, ALDH5A1, ALDH6A1, ALDH7A1, AMOTL1, ANK2, ANKRA2, ANKRD28, ANKRD29, ANKRD31, ANKRD36C, ANKRD6, ANKS1A, ANKS1B, ANO1, ANO2, ANOS1, ANTXR2, ANXA3, ANXA5, AP4B1, APAF1, APBB2, ARGLU1, ARHGAP10, ARHGAP18, ARHGAP21, ARHGAP22, ARHGAP26, ARHGAP33, ARHGEF26, ARHGEF7, ARID1B, ARL15, ARNT2, ARRDC4, ASAP1, ASAP2, ASCC3, ATF7IP, ATG2B, ATL1, ATOSA, ATP10A, ATP10D, ATP9A, ATXN1, AUH, AXIN1, B3GALNT2, B3GLCT, BABAM2, BACH2, BCAT1, BCKDHB, BCL2L11, BCL7A, BDH2, BICC1, BLTP1, BMP2, BMP2K, BMP4, BNIP3L, BOC, BOD1, BOD1L1, BPHL, BTBD8, BTRC, C17orf67, C18orf54, C1orf21, C2CD5, C2orf92, CACNA1C, CADM1, CAPN10, CARMIL1, CARNMT1, CAT, CCDC102B, CCDC171, CCDC191, CCDC28A, CCDC68, CCDC7, CCDC92, CCN2, CCND3, CCNG2, CCNY, CCSAP, CD109, CD160, CDC14A, CDK14, CDK15, CDK6, CDYL, CDYL2, CELF2, CENPC, CENPE, CEP112, CEP192, CEP290, CEP83, CEP97, CERS6, CFAP96, CFH, CHST10, CHST3, CHST7, CILK1, CLASP1, CLHC1, CLMN, CMAS, CMYA5, CNBD1, CNIH3, CNKSR2, CNKSR3, CNTRL, COBLL1, COL16A1, COL21A1, COL4A1, COL4A2, COL4A3, COL4A4, COL5A2, COL6A6, COL7A1, COL8A1, COLEC12, COLGALT2, CORIN, CRACD, CRADD, CREBRF, CRISPLD1, CRPPA, CRYBG3, CSAD, CSGALNACT2, CSNK1G3, CSRNP3, CTDSPL, CTIF, CTPS1, CTTNBP2, CUL4B, CXCL13, CYP19A1, DAPK1, DCBLD2, DCDC2C, DDAH1, DDX17, DDX31, DDX60, DENND1A, DENND4C, DGKE, DGKH, DHRS4, DHX40, DICER1, DIP2C, DLD, DMGDH, DMTF1, DNAAF9, DNAI4, DOCK1, DOCK11, DOCK5, DOCK9, DOK5, DOK6, DOP1A, DPYSL3, DRC8, DROSHA, DST, DTX4, DYNC2LI1, DZANK1, DZIP1, DZIP3, E2F3, EAF2, ECHDC2, EDIL3, EDNRA, EEF1A2, EEF2K, EEIG2, EFCAB6, EFHD1, EFR3A, EGFR, EHBP1L1, EIF4E3, ELAPOR2, ELF1, ELP1, ENOX1, ENOX2, ENPP1, EP400, EPC2, EPHA3, ERCC6, ERRFI1, ESYT2, ETV5, EVI5, EXOC3, EXT1, EZH1, FAIM, FAM111A, FAM117B, FAM13A, FAM221A, FAT4, FAXDC2, FBXO31, FBXO38, FBXO42, FBXW8, FCHO2, FCHSD2, FEM1C, FGD4, FGD5, FGF14, FGFR1OP2, FIGN, FLRT2, FMNL2, FMO4, FMR1, FNIP2, FOXN3, FOXO1, FOXO3, FOXP1, FRAS1, FSD1L, FSTL1, GAB1, GALC, GALNT18, GALNT7, GAREM1, GATA6, GCNA, GEMIN8, GHR, GLDN, GLI3, GLIPR1L2, GLIS1, GLIS3, GLRX, GLS, GLYATL2, GNAI1, GNB5, GNG12, GNRH1, GOLGA6L9, GOLGA8A, GOLGA8N, GOLGB1, GPCPD1, GPR39, GPRASP1, GPT2, GRB10, GREB1, GRIA1, GSDME, GTF2A1, HACE1, HBA2, HBB, HBP1, HDX, HEATR6, HECA, HEG1, HERC3, HERC5, HERPUD2, HEY1, HLF, HLTF, HMGCLL1, HP1BP3, HPS3, HS3ST1, HTR4, ICA1L, IDS, IFT54, IFT74, IGF1, IGF1R, IGSF9B, IKZF5, IL16, IL1RAPL1, IMMP2L, IMPA1, INPP4A, INPP5A, INTS3, INTS7, INTU, IP6K2, IPO11, IQGAP2, IQSEC3, IQUB, IRAK3, IRS1, IRS2, ITGA1, ITGB8, ITPR1, ITPR3, IVNS1ABP, JAK2, JARID2, JCAD, JMY, KALRN, KANK1, KAT2B, KAT6B, KATNAL1, KCNMB4, KCNQ3, KCNT2, KCTD3, KCTD8, KDM1A, KDM3A, KDM4B, KIAA0586, KIAA0825, KIAA1549L, KIF13A, KIF13B, KIF24, KIF5C, KITLG, KLF12, KLF15, KLF7, KLHL29, KLHL4, L3MBTL3, LAMA3, LAMB1, LAS1L, LCA5, LCAT, LDB1, LDLRAD4, LEMD3, LGR4, LGR5, LHFPL2, LIN7A, LMCD1, LMF1, LMLN, LMO7, LONRF2, LRIG3, LRMDA, LRP12, LRRC17, LRRC37B, LRRCC1, LRRK2, LTN1, LZTS3, MAGI2, MALRD1, MAMDC2, MAML3, MAN1A1, MAP1B, MAP2, MAP3K3, MAP3K4, MAP3K6, MAP4K3, MAP4K5, MAP6, MAPK8, MARCHF8, MASP1, MBNL3, MBOAT2, MBTPS1, MCM6, MCM8, MDFIC, MEAK7, MED13L, MEGF6, MEOX2, MERTK, METTL25, MFAP5, MGMT, MINDY3, MIOS, MIS18BP1, MLLT3, MMP17, MMUT, MPDZ, MPHOSPH6, MRC1, MRTFA, MSH2, MTM1, MTMR10, MTMR12, MTR, MTSS1, MTURN, MTUS1, MXI1, MXRA5, MYCBP2, MYO15B, MYO1D, MYO1E, MYO9A, N4BP2L1, NAALADL2, NAB1, NADK2, NAE1, NAP1L1, NBEA, NBPF9, NCAM2, NCK2, NCKAP5, NCKIPSD, NCOA2, NDRG1, NDUFAF6, NECTIN3, NEDD4, NEK11, NEK7, NFASC, NFATC2, NHS, NHSL1, NIBAN1, NIN, NKAIN3, NLRP1, NOX4, NPAS3, NPHP1, NPIPB5, NR1D2, NRCAM, NREP, NRIP1, NRXN3, NUMBL, NXF1, OGA, OGFRL1, OGT, OSBPL6, OSBPL9, OTUD7A, OXCT1, PACSIN2, PAM, PAPLN, PAPPA, PAPSS1, PARD3, PARD3B, PARP15, PARP4, PAWR, PAXBP1, PC, PCMTD2, PCNX2, PCOLCE2, PCSK5, PCSK6, PDCD4, PDGFD, PDLIM1, PDS5A, PDZD2, PDZRN4, PEAK1, PELI2, PER1, PGR, PHACTR1, PHC1, PHKA1, PHLDA1, PI16, PIGZ, PIK3C3, PIK3CA, PIP4K2A, PITPNM2, PIWIL4, PLAGL1, PLB1, PLCE1, PLEKHA1, PLEKHA2, PLEKHH2, PLSCR4, PLXDC2, PLXNA2, PNPLA7, POC1B, PODN, POLA1, POLE, PPM1B, PPM1K, PPP1CB, PPP2R2D, PRDM8, PRELID2, PREX2, PRICKLE2, PRIMA1, PRIMPOL, PRKAG3, PRKCE, PRKX, PRMT7, PRR16, PRTG, PTCH1, PTPDC1, PTPN13, PTPN21, PTPN3, PTPN9, PTPRG, PTPRM, PTPRT, PUS10, PWWP3B, PXDC1, PXDNL, QPCT, QSER1, QTMAN, RAB11FIP2, RAB11FIP3, RAB40B, RAB8B, RABEP1, RADIL, RAI2, RALBP1, RALGPS2, RANBP17, RAPGEF2, RAPGEF5, RASA2, RASAL2, RASSF2, RBMS1, RBMS3, RBPMS, REPS1, REPS2, RERE, RFTN2, RFX3, RGCC, RGL1, RGS11, RGS7BP, RHOBTB3, RMDN2, RMND5A, RND3, RNF115, RNF130, RNF144A, RNF150, RNF217, RNGTT, ROR1, RORA, RPGR, RPGRIP1L, RTTN, RYBP, RYR3, SAMD5, SAMD9L, SAP30, SCFD2, SCP2, SDK1, SEMA3C, SEMA6C, SENP7, SEPTIN11, SERTAD2, SESN1, SESN3, SETD3, SETDB2, SEZ6L, SFRP4, SGIP1, SH3RF1, SH3RF3, SHE, SHROOM1, SHROOM3, SHROOM4, SIN3B, SIRT5, SKI, SLC15A2, SLC22A15, SLC25A27, SLC25A40, SLC25A45, SLC38A6, SLC41A2, SLC43A1, SLC44A1, SLC45A1, SLC9B1, SLK, SLX4IP, SMAD4, SMAD7, SMAD9, SMARCAL1, SMARCC1, SMC6, SMYD3, SNCAIP, SOCS2, SORBS1, SORL1, SORT1, SOS2, SOX13, SOX8, SP4, SPATA18, SPATA6, SPATA9, SPEF2, SPIN1, SPOPL, SPRED2, SPSB1, SRBD1, SRGAP1, SSX2IP, STK17B, STK24, STK36, STK38, STK39, STRIP1, SULF1, SULT1C4, SUPT3H, SUSD4, SVIL, SVIP, SYNE1, SYNE2, SYNPO2, SYT17, SYTL4, TAB3, TAF4B, TAPT1, TARBP1, TASOR, TBC1D1, TBC1D32, TBC1D5, TBC1D9, TBC1D9B, TBCK, TBX15, TCP11L2, TDRD10, TENM4, TENT4A, TESPA1, TET2, TFDP2, TGFB2, THBS4, THSD4, TIPARP, TLCD4-RWDD3, TLR5, TM7SF3, TMEM131L, TMEM132C, TMEM144, TMEM50B, TMEM8B, TNFAIP3, TOP6BL, TOR1AIP1, TPD52L1, TPP2, TRIM22, TRIM23, TRIM32, TRIO, TSHZ1, TSPAN5, TTC12, TTC21A, TTC21B, TTC39B, TTC39C, TTC7B, TTC8, TTLL7, TUB, TXNL4A, TXNRD3, UACA, UBALD2, UBAP2, UBN2, UGGT2, ULK2, UNC13B, USP12, USP53, USP54, UST, UTRN, VAV3, VIPR2, WARS2, WASF2, WASL, WDFY2, WDR19, WDR27, WDR35, WDR48, WEE1, WWC2, XG, XPO1, XYLB, YPEL1, YPEL2, YTHDC1, ZBTB16, ZBTB20, ZBTB41, ZBTB8A, ZDHHC21, ZFAND5, ZFAT, ZFHX3, ZFHX4, ZFP90, ZMAT1, ZNF117, ZNF133, ZNF229, ZNF235, ZNF280D, ZNF283, ZNF334, ZNF337, ZNF365, ZNF382, ZNF385D, ZNF407, ZNF438, ZNF439, ZNF441, ZNF471, ZNF528, ZNF532, ZNF667, ZNF704, ZNF727, ZNF793, ZNF844, ZRANB1, ZSWIM6

Column: NIHMS1835045-supplement-Supp_table_20_4.xlsx-PKP2_control-Gene
Genes (534): A2M, ABLIM1, ABTB1, ACADSB, ACSL1, ADAM10, ADAMTS5, ADGRD1, ADGRL2, ADIPOR2, ADRA1B, AFF1, AFF3, AGAP4, AGMO, AGTR1, AJAP1, AK8, AKAP13, AKT3, ALDH6A1, ANAPC16, ANK3, ANKRA2, ANKRD28, ANTXR2, ANXA5, APBB2, ARHGAP10, ARHGAP18, ARHGAP21, ARHGAP24, ARHGAP26, ARHGEF26, ARHGEF28, ARHGEF7, ARID1B, ARID5B, ARL15, ASAP1, ATG4C, ATOSA, ATP10A, ATP10D, ATP9A, AUH, BABAM2, BACH2, BBS2, BCL2L11, BCL7A, BMP2, BMP4, BOD1, BPHL, BROX, BTBD8, BTG2, C18orf54, C2CD5, C5, C9orf72, CADPS2, CARMIL1, CCDC28A, CCDC68, CCND3, CCNDBP1, CCNG2, CCSAP, CD40, CD99, CDC14A, CDH2, CDK15, CENPE, CEP128, CEP290, CERS6, CFH, CHST7, CLEC2D, CLK1, CLMN, CNBD1, CNKSR2, CNKSR3, CNNM2, CNOT6L, CNTRL, COL13A1, COL21A1, COL4A1, COL4A2, COLEC12, CORIN, CRADD, CRBN, CREBRF, CRPPA, CSNK1E, CTDSPL, CTPS1, CTSF, CTTNBP2, DAAM2, DAPK1, DDIT4, DENND1A, DENND4C, DGKE, DGKH, DHX15, DHX40, DIPK1C, DOCK11, DOCK5, DOCK9, DYNC1I1, EAF2, ECHDC2, EEF2K, EFHD1, EFR3A, EGFR, ELF1, ELP1, ELP2, ENOX2, EPS15, ERRFI1, ETV5, EXTL2, EZH1, FAM117B, FAM13A, FAM162B, FAXDC2, FBXL4, FBXO3, FBXO32, FBXO42, FCHO2, FCHSD2, FGD4, FGF1, FIGN, FMNL2, FNIP2, FOSL2, FOXN3, FOXO1, FOXO3, FOXP1, GAB1, GATA6, GEMIN5, GK, GLCCI1, GLIS3, GLUL, GNAI1, GNB5, GPHN, GPR137B, GPRC5B, GRB10, GRB14, GREB1, GSDME, GULP1, HBB, HBP1, HDHD5, HLX, HMGCLL1, HPS3, HS3ST1, HS6ST2, HSD17B11, HSD17B7, IDS, IFT74, IGF1R, IGFBP3, IGFBP5, IL16, IMPA1, INO80E, INPP4A, INPP5A, INPP5F, INSR, INTS6, IP6K2, IPO11, IRAK3, IRS2, ITGA1, ITGB8, JAK1, JMY, KALRN, KANK1, KAT6B, KCNB1, KCND2, KCNQ3, KCNT2, KCTD1, KCTD3, KCTD9, KDM3A, KIAA0586, KIAA0825, KIDINS220, KIF13A, KIF13B, KIF5C, KITLG, KLF12, KLF6, KLF7, KLHL24, LAMA3, LAMB1, LAMP2, LCAT, LENG8, LGMN, LIN7A, LMOD2, LMX1A, LONRF2, LRBA, LRRC14, LRRC17, LRRC40, MAGI2, MAMDC2, MAN1A1, MAP1B, MAP2, MAP3K20, MAP3K6, MARCHF8, MARK3, MASP1, MBNL1, MBNL3, MBTD1, MCM7, MED13L, MED23, MEOX2, MERTK, MIB1, MITF, MLLT3, MOB3B, MRC1, MRTFA, MTM1, MTSS1, MTUS1, MXI1, N4BP2L1, NAALADL2, NAE1, NAP1L1, NBEA, NCKAP5, NCKIPSD, NCOA2, NCOA3, NEDD4, NEK7, NET1, NFASC, NFATC2, NFKBIA, NFKBIZ, NHSL1, NIBAN1, NNMT, NRXN3, NSL1, NUDT16, OGA, OGFRL1, OGT, OPHN1, OSBPL9, PABIR2, PAIP2, PAN3, PAPLN, PARD3B, PC, PCMTD1, PCMTD2, PCSK6, PDCD4, PDK4, PDLIM1, PDZD2, PDZRN4, PER1, PHACTR1, PHF21B, PHIP, PHLDA1, PIGZ, PIK3C3, PIK3CA, PIK3IP1, PIP4K2A, PITPNM2, PIWIL4, PLA2G6, PLEKHA1, PLEKHH2, PLEKHM3, PLSCR4, PLXDC2, PLXNA2, PNPLA7, PPM1B, PPP1R1C, PPP1R21, PPP6R3, PRELID2, PREX2, PRICKLE2, PRIMA1, PRIMPOL, PRKAR2B, PRKX, PRPS1, PRR16, PTBP2, PTEN, PTGR3, PTPN13, PTPN9, PTPRG, PWWP3B, PXDNL, QSOX1, RAB40B, RAB8B, RABEP1, RACGAP1, RAD21, RAD51B, RADIL, RAI2, RALGPS2, RAMP2, RANBP17, RAP1A, RAPGEF2, RAPGEF4, RASA2, RASAL2, RB1CC1, RBPMS, RCN2, RDH10, REPS1, RERE, RETREG1, RETREG3, RFNG, RFTN2, RGCC, RGS11, RGS7BP, RHOBTB3, RIMKLB, RIMOC1, RMND5A, RND3, RNF115, RNF144A, RNF146, RNF217, ROR1, RORA, RPS6KA5, SCN7A, SCP2, SDCBP, SDK1, SERINC1, SESN1, SESN3, SETDB2, SEZ6L, SH3BGRL, SH3RF3, SHISA3, SHISA6, SHROOM3, SLC10A6, SLC12A2, SLC15A2, SLC22A15, SLC25A18, SLC25A45, SLC35E3, SLC43A1, SLC44A1, SLC49A4, SLC66A3, SLC7A8, SLU7, SLX4IP, SMAD4, SMCHD1, SMYD3, SNCAIP, SNRNP70, SOCS2, SORBS1, SORCS1, SORT1, SOS2, SOX13, SP110, SP4, SPATA18, SPATA9, SPEF2, SPINK13, SPOPL, SPRED2, SPSB1, SRGAP1, SRSF6, SSX2IP, STIM1, STK17B, STK24, STK39, STOM, STX7, SUB1, SULF1, SULT1C4, SUPT3H, SUSD4, SYNPO2, SYTL4, TAF4B, TAMM41, TAPT1, TASOR, TBC1D1, TBC1D15, TBC1D17, TBC1D32, TBCK, TCP11L2, TCTN2, TDRD10, TESPA1, TFDP2, TFPI, THSD4, TIPARP, TLR5, TMEM123, TMEM131L, TMEM132C, TMEM144, TMEM204, TMEM245, TMEM50B, TMEM71, TMPRSS11A, TNIK, TNIP1, TNRC6B, TOP1, TOR1AIP1, TPCN1, TPD52L1, TPK1, TRA2A, TRIO, TRMT1L, TSC22D1, TSC22D3, TUB, TXNIP, UACA, UBALD2, UBR5, UHRF2, USP24, USP40, USP54, UTRN, VAMP7, WARS2, WASF2, WASHC3, WDFY2, WDR19, WDR35, WDR48, WEE1, XG, YPEL1, YPEL2, YPEL3, YWHAE, ZBTB20, ZBTB8A, ZC2HC1A, ZFAND5, ZFHX3, ZMAT1, ZNF234, ZNF235, ZNF385D, ZNF438, ZNF462, ZNF518A, ZNF577, ZNF726, ZNF780B, ZRANB1

Column: NIHMS1835045-supplement-Supp_table_20_4.xlsx-PVneg_control-Gene
Genes (1136): ABCA10, ABCA3, ABCC5, ABCG2, ABI3BP, ABLIM1, ABLIM3, ACADSB, ACSF2, ACVR2B, ADAM12, ADAM23, ADAM32, ADAMTS3, ADAMTS6, ADCK1, ADCY2, ADCY9, ADD1, ADD3, ADGRA3, ADGRL2, ADRA1B, AFAP1L2, AFDN, AFF1, AFF3, AFG1L, AGAP1, AGAP3, AGMO, AGPAT4, AGPS, AIDA, AK3, AK5, AKAP11, AKAP13, AKNA, AKT2, AKT3, ALCAM, ALDH5A1, ALKBH3, ALPK1, AMOTL1, ANAPC4, ANK2, ANK3, ANKFY1, ANKRA2, ANKRD10, ANKRD11, ANKRD28, ANKRD29, ANKRD31, ANKRD36C, ANKRD6, ANKS1A, ANO1, ANOS1, ANTXR1, ANTXR2, ANXA4, AOPEP, APAF1, APBB2, APLF, APPBP2, ARFGEF3, ARHGAP10, ARHGAP18, ARHGAP21, ARHGAP22, ARHGAP25, ARHGAP26, ARHGAP33, ARHGAP42, ARHGEF26, ARHGEF28, ARHGEF37, ARHGEF6, ARHGEF7, ARL15, ARMC2, ARSJ, ASAP1, ASAP2, ATF7IP, ATG2B, ATG4C, ATL1, ATOSA, ATP10A, ATP10D, ATP9A, ATP9B, ATXN1, ATXN7, ATXN7L1, AUH, AUTS2, AXIN1, AZIN2, BABAM2, BACH2, BBS2, BBS9, BCL2L11, BEND7, BICC1, BICD1, BICRAL, BLTP1, BMP4, BMP5, BMP6, BNC2, BOC, BPHL, BPTF, BTBD10, BTBD8, BTBD9, BTN3A1, BTN3A2, BTN3A3, BTNL9, BTRC, C10orf90, C1QTNF7, C1orf21, C2CD5, CACHD1, CACNA2D1, CACNB4, CADM1, CADPS2, CAMK1D, CARMIL1, CARNMT1, CARS2, CASK, CATSPER2, CATSPERG, CATSPERT, CCDC125, CCDC146, CCDC149, CCDC170, CCDC171, CCDC191, CCDC30, CCDC57, CCDC68, CCDC7, CCDC88A, CCDC93, CCND3, CCNY, CCSAP, CD109, CDC14B, CDC42BPB, CDH11, CDHR3, CDK14, CDK15, CDK6, CDKL5, CDNF, CDYL, CELF2, CENPP, CEP104, CEP112, CEP128, CEP152, CEP192, CEP290, CEP78, CEP83, CERS6, CFAP44, CFAP70, CFH, CHADL, CHCHD6, CHN1, CHST7, CHSY3, CILK1, CIMIP6, CLASP1, CLASP2, CLEC2D, CLMN, CLYBL, CMKLR2, CMYA5, CNBD1, CNIH3, CNKSR2, CNOT6, COBLL1, COL14A1, COL16A1, COL21A1, COL24A1, COL4A5, COL8A1, COLEC12, COLGALT2, CP, CPEB3, CPED1, CPQ, CRACD, CRADD, CREB3L4, CREB5, CREBBP, CREBRF, CRIM1, CRISPLD1, CROCC, CRPPA, CRTC1, CRYBG3, CRYGS, CRYL1, CSAD, CSGALNACT1, CSNK1G3, CSRNP3, CTBP2, CTDSPL, CTIF, CTPS2, CUBN, CYFIP1, CYP19A1, CYP27A1, CYP39A1, CYTH3, DACT2, DAPK1, DCBLD2, DDAH1, DDB2, DDX17, DDX59, DDX60, DDX60L, DENND1A, DENND4C, DENND6B, DHRSX, DICER1, DIP2C, DLG3, DLGAP1, DMGDH, DMTF1, DNAAF10, DNAAF5, DNAAF9, DNAH1, DNM1, DOC2B, DOCK1, DOCK10, DOCK11, DOCK7, DOCK9, DOK5, DOK6, DOP1A, DPYD, DPYSL3, DROSHA, DST, DTNB, DTWD2, DTX4, DUOXA1, DYNC2LI1, DYRK2, DZIP1, DZIP3, EBF2, ECHDC2, ECM2, EDA, EDIL3, EDNRA, EEF2K, EEIG2, EFCAB11, EFR3A, EHBP1L1, EIF4E3, ELAPOR2, ELF1, ELMO1, ELP1, ENC1, ENGASE, ENOX1, ENOX2, ENTREP1, EP400, EPB41L4A, EPC2, EPDR1, EPHA3, ERAP2, ERCC6, ERGIC1, ESR1, ESYT2, EVA1C, EVC, EVI5, EVL, EXOC6, EXOC6B, EXT1, FAF1, FAIM, FAM107B, FAM111A, FAM13A, FAM156A, FAM174B, FAM193A, FAM20A, FAM78B, FANCL, FAP, FARP1, FARS2, FAT4, FAXDC2, FBXL20, FBXO31, FBXW4, FBXW8, FCHO2, FCHSD2, FGD4, FGD5, FGF14, FGFR1OP2, FHDC1, FIG4, FIGN, FLRT2, FMNL2, FMNL3, FMO4, FNBP1, FNDC5, FNIP2, FOCAD, FOSB, FOXN3, FOXO3, FOXP1, FREM1, FSD1L, FTO, FUT8, GAB1, GABPB2, GADD45A, GAK, GALC, GALM, GALNT10, GALNT11, GALNT18, GALNT7, GAP43, GAREM1, GATA6, GCNA, GEMIN8, GHR, GIPC2, GKAP1, GLI2, GLI3, GLIPR1L2, GLIS1, GLIS3, GLS, GLT8D2, GLYATL2, GMDS, GNA11, GNA12, GNAI1, GNB5, GNG12, GOLGA8N, GOLGB1, GOLIM4, GPC3, GPCPD1, GPI, GPLD1, GPR137B, GPRASP1, GPT2, GRB10, GRIA1, GSAP, GTF3C1, GUCY1A2, GULP1, GVQW3, HACE1, HAPLN1, HBP1, HDX, HEATR5A, HEATR6, HEG1, HELB, HEMK1, HEPH, HERC1, HERC6, HHIPL1, HLTF, HMBOX1, HMCN1, HMGCLL1, HP1BP3, HPS3, HS3ST3A1, HSPA4L, HTT, IDS, IFIH1, IFT140, IFT46, IFT74, IGF1, IGF1R, IGSF10, IGSF9B, IKZF2, IL16, IL17RD, IL1RAPL1, IMMP1L, IMMP2L, IMPA1, INPP4A, INTS2, INTS3, INTS4, INTU, INVS, IQCJ-SCHIP1, IQGAP2, IQSEC1, IQSEC3, IRAG2, IRF3, IRS1, IRS2, ITGA1, ITGA2, ITGB8, ITPR1, ITPR3, ITSN1, IVNS1ABP, JAM2, JAM3, JARID2, JMY, KALRN, KAT2B, KAT6A, KAT6B, KATNAL1, KCNAB1, KCNMB4, KCNN3, KCNQ3, KCNT2, KCTD18, KCTD3, KCTD8, KCTD9, KDM1A, KDM2B, KDM3A, KIAA0586, KIDINS220, KIF13A, KIF13B, KIF16B, KIF3C, KIFAP3, KIRREL3, KITLG, KLC1, KLF12, KLF7, KLHL13, KLHL2, KLHL22, KLHL29, KLHL4, KMT5A, L3MBTL3, LAMA3, LAMB1, LCA5, LCAT, LDLRAD4, LENG8, LEPR, LFNG, LGR4, LGR5, LHFPL2, LHFPL6, LIMCH1, LIPH, LMCD1, LMF1, LMLN, LMO7, LMX1A, LNP1, LONRF2, LRBA, LRCH1, LRMDA, LRP12, LRP5, LRP6, LRRC17, LRRC34, LRRC37B, LRRC4C, LRRCC1, LRRK2, LTBP1, LTBP2, LYPLAL1, LZTS3, MACF1, MAGI2, MALRD1, MAML3, MAP1B, MAP2, MAP3K3, MAP3K4, MAP3K5, MAP4, MAP4K3, MAP4K5, MAP6, MAPK10, MAPK8, MARCHF8, MARF1, MAST4, MBOAT1, MBOAT2, MBP, MBTPS1, MC1R, MCC, MCM6, MDFIC, MDGA1, MEAK7, MED12L, MED13L, MEGF9, MEIS1, MEOX1, MEOX2, METTL15, METTL24, METTL25, MFHAS1, MGMT, MID2, MIPEP, MITF, MLLT3, MLLT6, MME, MMP16, MN1, MOXD1, MPDZ, MPPED2, MRAP2, MRC1, MROH1, MRPS31, MSANTD2, MSH2, MTA3, MTMR1, MTMR12, MTUS1, MVB12B, MXI1, MYCBP2, MYEF2, MYH10, MYO15B, MYO1B, MYO1D, MYO1E, MYO5A, MZF1, N4BP2L1, NAALADL2, NAB1, NAP1L1, NAPEPLD, NBEA, NBPF11, NBPF9, NCBP3, NCK2, NCKAP5, NDC1, NDC80, NDE1, NEDD4, NEK11, NEK7, NEO1, NFASC, NFIA, NFKBIZ, NHS, NHSL1, NHSL2, NIBAN1, NINJ2, NINL, NLRP1, NMNAT3, NOX4, NPAS3, NPHP1, NPIPB5, NREP, NRIP1, NRK, NRXN3, NSD2, NTM, NTPCR, NUBPL, NUP153, OCLN, OGA, OGT, OSBPL10, OSBPL6, OTUD7A, P2RY1, P2RY12, PACS1, PACS2, PACSIN2, PALD1, PALM2AKAP2, PAM, PAPLN, PAPPA, PAPSS1, PARD3, PARD3B, PARP15, PARP4, PARP6, PBX1, PBX3, PCDH9, PCMTD2, PCNX2, PCOLCE2, PCSK5, PCSK6, PCYOX1L, PDCD1LG2, PDCD4, PDE5A, PDE7B, PDGFA, PDGFC, PDGFD, PDS5A, PDZD2, PEAK1, PELI1, PFKFB3, PGAP2, PGR, PHACTR2, PHC1, PHIP, PHKA2, PHLPP1, PI16, PIGZ, PIK3C3, PIK3CA, PIP4K2A, PITPNM2, PIWIL4, PKN2, PKNOX1, PKP4, PLA2R1, PLAGL1, PLB1, PLCB1, PLCB4, PLCE1, PLCL2, PLEKHA1, PLEKHA2, PLEKHG1, PLEKHH2, PLEKHM3, PLGRKT, PLSCR4, PLXDC2, PLXNA2, PLXNA3, PM20D2, PNPLA7, PODN, POFUT3, POGZ, POLA1, PPCDC, PPFIBP1, PPIP5K1, PPP1CB, PPP2R1B, PRAG1, PRDM6, PRDM8, PRELID2, PREX2, PRICKLE2, PRIMPOL, PRKAR1B, PRKCA, PRKCE, PRKCH, PRKX, PRMT7, PROS1, PROSER2, PRPSAP1, PRR16, PRRX2, PRTFDC1, PRTG, PSD3, PSPH, PTCD2, PTCH2, PTK2B, PTPDC1, PTPN13, PTPN14, PTPN21, PTPN3, PTPN4, PTPN9, PTPRF, PTPRM, PTPRT, QRICH2, QSER1, QTMAN, RAB11FIP2, RAB30, RAB40B, RAB7B, RAD51B, RADIL, RALGPS1, RANBP17, RAPGEF1, RAPGEF2, RAPGEF5, RASA2, RASL11B, RBM14-RBM4, RBM45, RBMS1, REN, REPS1, REPS2, RERE, RETREG3, RFTN2, RFX3, RGCC, RGL1, RGS11, RGS12, RGS7BP, RHOBTB1, RIMKLB, RIN2, RMDN2, RNF115, RNF130, RNF144A, RNF150, RNF213, RNF215, RNF217, ROBO1, ROR1, RPH3AL, RPS6KA5, RPTOR, RSPH3, RTTN, RUFY3, RUNX2, RYR3, SAMD4B, SAMD5, SAMD9L, SAP25, SCN9A, SCNN1D, SCP2, SCUBE2, SEMA3C, SEMA5A, SENP2, SENP7, SEPTIN11, SERGEF, SERTAD2, SESN1, SESN3, SETBP1, SETDB2, SETX, SEZ6L, SFMBT2, SGCD, SGIP1, SGK3, SH3BP4, SH3YL1, SHROOM1, SHROOM3, SHROOM4, SHTN1, SIN3B, SIPA1L3, SKI, SLAIN1, SLC10A6, SLC10A7, SLC12A6, SLC15A2, SLC25A45, SLC35G2, SLC38A6, SLC39A10, SLC39A11, SLC41A2, SLC44A1, SLC44A5, SLC9A9, SLC9B1, SLFN12L, SLFN13, SLX4IP, SMAD1, SMAD4, SMAD7, SMAD9, SMAP2, SMARCAL1, SMARCC1, SMCO4, SMOC2, SMURF1, SMYD3, SNCAIP, SNTB1, SNX18, SNX24, SNX30, SORCS1, SORL1, SORT1, SOS2, SOX6, SOX8, SP100, SP110, SPATA18, SPATA9, SPECC1, SPEF2, SPIN1, SPOPL, SPRED2, SPSB1, SPTBN1, SPTLC3, SRBD1, SRD5A1, SSC5D, SSX2IP, ST6GAL1, ST7, ST8SIA4, STAMBPL1, STARD13, STIM1, STIM2, STK24, STK39, STON2, STOX2, STX7, STXBP5, STYXL1, SULF1, SULT1C4, SUPT3H, SUSD4, SVEP1, SVIL, SVIP, SWT1, SYNE1, SYNE2, SYNPO2, SYT17, SYTL2, TAB3, TAFA5, TANC2, TARBP1, TASOR, TBC1D1, TBC1D15, TBC1D19, TBC1D32, TBC1D5, TBC1D9, TBC1D9B, TBCD, TBCK, TBL1XR1, TBX15, TCEA3, TCF3, TCF4, TCF7L2, TCP11L2, TDRD10, TDRD7, TENM1, TENM4, TET2, TFB1M, TFDP2, TGFB2, THBS1, THBS4, THNSL1, THSD4, TIAM1, TIAM2, TIPARP, TLCD4-RWDD3, TLL2, TLN2, TLR1, TLR5, TM7SF3, TMEM117, TMEM131L, TMEM144, TMEM161B, TMEM71, TNFAIP8, TNS3, TOP6BL, TOR1AIP1, TPD52L1, TRAF5, TRAK1, TRANK1, TRAPPC12, TRIM22, TRIM25, TRIM9, TRIO, TRMT1L, TSHZ1, TSHZ2, TSPAN5, TSPAN9, TTC23, TTC28, TTC3, TTC39B, TTC7A, TTC7B, TTC8, TTLL4, TXNRD3, UACA, UBAP1L, UBAP2, UBASH3B, UBE2E2, UBN2, ULK2, UNC13B, UNC5C, UPP2, UPRT, USP24, USP40, USP54, UTRN, UXS1, VAV3, VPS41, VWA8, WARS2, WASF2, WASL, WDFY3, WDR25, WDR27, WDR48, WDR59, WDR7, WNK2, WNT9A, XAF1, XG, XPO1, XPO7, XXYLT1, YEATS2, YLPM1, YPEL1, ZBTB20, ZBTB37, ZBTB4, ZC3H12B, ZC4H2, ZDHHC21, ZFAT, ZFHX2, ZFHX3, ZFP2, ZFP82, ZFP90, ZFYVE28, ZMAT1, ZMYND8, ZNF117, ZNF133, ZNF235, ZNF236, ZNF25, ZNF263, ZNF274, ZNF280D, ZNF283, ZNF318, ZNF334, ZNF337, ZNF347, ZNF365, ZNF382, ZNF385D, ZNF418, ZNF438, ZNF462, ZNF471, ZNF516, ZNF519, ZNF521, ZNF528, ZNF532, ZNF546, ZNF559-ZNF177, ZNF573, ZNF577, ZNF587, ZNF608, ZNF618, ZNF630, ZNF678, ZNF704, ZNF710, ZNF717, ZNF718, ZNF737, ZNF780B, ZNF793, ZNF827, ZNF83, ZNF844, ZRANB1, ZSWIM5

Column: NIHMS1835045-supplement-Supp_table_20_4.xlsx-RBM20_control-Gene
Genes (705): AADAT, ABCA3, ABCC5, ABCG2, ABI3BP, ABLIM1, ACKR4, ACSF2, ADAM32, ADAMTS3, ADAMTS8, ADRA1B, ADSS2, AFAP1L2, AFF1, AFF3, AGMO, AGO4, AGPAT4, AGPS, AIDA, AKAP11, AKAP13, AKT3, ALDH5A1, ALDH7A1, ANK2, ANKRA2, ANKRD10, ANKRD28, ANKRD36C, ANKRD6, ANKS1A, ANO1, ANO2, ANOS1, ANXA1, ANXA3, ANXA4, ANXA5, AOPEP, APAF1, APBB2, ARGLU1, ARHGAP10, ARHGAP18, ARHGAP21, ARHGAP22, ARHGAP26, ARHGAP33, ARHGEF26, ARHGEF28, ARHGEF37, ARHGEF6, ARHGEF7, ARID1B, ARL15, ARRDC2, ARRDC4, ASAP1, ASAP2, ASCC3, ASPN, ATL1, ATOSA, ATP10A, ATP10D, ATP9A, ATXN1, AUH, AZIN2, B3GALNT2, BACH2, BAIAP2L2, BCL2L11, BCL7A, BDH2, BEND7, BICD1, BMP4, BMP5, BMP6, BNIP3L, BOC, BTBD8, BTG2, BTN3A1, BTRC, C18orf54, C2CD5, CACNA2D1, CALCOCO1, CAPN10, CARMIL1, CASP6, CAT, CCDC125, CCDC170, CCDC171, CCDC191, CCDC7, CCN2, CCND3, CCNG2, CCNY, CCSAP, CD55, CDC42BPA, CDH11, CDHR3, CDYL2, CENPC, CENPE, CEP112, CEP126, CEP192, CEP290, CEP350, CEP57L1, CEP83, CERS6, CFH, CFLAR, CHIC2, CHN1, CHST7, CILK1, CLMN, CMKLR2, CNBD1, CNKSR2, CNOT6L, COBLL1, COL16A1, COL21A1, COL4A3, COL4A4, COL8A1, COLEC12, COLGALT2, COPS7B, CORIN, CP, CPEB3, CPED1, CRACD, CRADD, CREBRF, CRELD1, CRIM1, CRISPLD1, CRPPA, CRYBG3, CSAD, CSGALNACT2, CSRNP3, CTDSPL, CTIF, CTTNBP2, CUL4B, CXCL13, CYP19A1, CYP27A1, DACH1, DAPK1, DCAF6, DCBLD2, DCDC2C, DDAH1, DENND4C, DERA, DHX40, DIAPH1, DICER1, DIP2C, DMTF1, DOCK11, DOCK5, DOCK7, DOCK9, DOK6, DPYSL3, DST, DTX4, DYNC2LI1, DYRK2, DZIP1, ECHDC2, ECM2, EDIL3, EEF2K, EEIG2, EFR3A, ELAPOR2, ELF1, ENOX2, EPHA3, ERCC6, ERICH1, ERO1B, ESR1, ETV5, EVC, EVI5, EVL, EXT1, EZH1, FAM111A, FAM117B, FAM13A, FAM186A, FAP, FARP1, FAT4, FAXDC2, FBF1, FBXL20, FBXO38, FCHO2, FCHSD2, FEM1C, FGD4, FGD5, FGF14, FGFR1OP2, FMNL2, FNIP2, FOSB, FOXN3, FOXO3, FOXP1, FREM1, FRRS1, FSD1L, FZD6, GAB1, GADD45A, GAREM1, GATA6, GCNA, GLCCI1, GLI3, GLIPR1L2, GLIS1, GLS, GLT8D2, GLYATL2, GNAI1, GNAL, GNB5, GOLGA8N, GOLIM4, GPCPD1, GPI, GPM6B, GPR137B, GPT2, GRB10, GRIA1, GULP1, HACE1, HAPLN1, HAPSTR1, HBA2, HBB, HBP1, HDX, HEATR6, HEG1, HELB, HERC5, HERPUD2, HEY1, HLTF, HMCN1, HMGCLL1, HPS3, HS3ST3A1, HSPA4L, IFNAR1, IFT140, IFT46, IGF1R, IGF2R, IKZF2, IL16, IL17RD, IMPA1, INPP4A, INSIG2, INTS3, INTU, IPMK, IQGAP2, IQSEC3, IRAK3, IRS1, IRS2, ITGA1, ITGB8, ITPR3, IVNS1ABP, JAM2, JARID2, JHY, JMY, JPH1, KALRN, KANSL1, KAT2B, KAT6B, KATNAL1, KCNAB1, KCNQ3, KCNT2, KCTD18, KCTD3, KCTD8, KDM1A, KDM3A, KDM7A, KIAA0586, KIF13A, KIF13B, KIF5C, KITLG, KLF12, KLF2, KLF3, KLF7, KLHL2, KLHL4, KLRD1, L3MBTL3, LAMB1, LCA5, LDAF1, LDLRAD4, LEMD3, LENG8, LEPR, LGMN, LGR4, LIMCH1, LIN7A, LIPH, LMLN, LOXL1, LRP11, LRP12, LRRC17, LRRC37B, LRRK2, LTBP2, LTC4S, LURAP1L, LZTS3, MACF1, MALRD1, MAMDC2, MAML3, MAP1B, MAP2, MAP3K3, MAP3K4, MAP3K5, MAP3K6, MAP4K3, MARCHF8, MASP1, MCF2L2, MCUB, ME3, MED13L, MED16, MEOX2, METTL4, MFAP5, MIS18BP1, MLLT3, MMP23B, MOAP1, MRAP2, MTARC2, MTURN, MTUS1, MXD4, MXI1, MYH10, MYO15B, MYO1D, MYO1E, N4BP2L1, NAB1, NADK, NADK2, NAE1, NAP1L1, NAPEPLD, NBPF9, NCK2, NCKIPSD, NDC80, NEDD4, NEK11, NEK7, NELFA, NEO1, NFASC, NFKBIZ, NFXL1, NHS, NHSL1, NIBAN1, NKAIN3, NLRP1, NOD1, NOSTRIN, NOX4, NPAS3, NPDC1, NREP, NRXN3, NSMCE4A, NTN4, NUBPL, NUMBL, OGA, OGFRL1, OGT, OMD, OSBPL10, OSBPL6, OTUD7A, PACSIN2, PAM, PAPLN, PAPPA, PAPSS1, PARD3B, PARP15, PARP4, PCMTD2, PCNX2, PCOLCE2, PCSK6, PDCD1LG2, PDCD4, PDE7B, PDGFA, PDZD2, PDZRN4, PEAK1, PELI1, PELI2, PER1, PGR, PHKA1, PI16, PIGZ, PIK3CA, PIP4K2A, PIWIL2, PIWIL4, PLA2G4A, PLA2R1, PLAGL1, PLB1, PLCB4, PLCE1, PLEKHA1, PLEKHG1, PLEKHH2, PLSCR4, PLXDC2, PLXNA2, PNPLA7, POC1B, PODN, POLA1, POLI, PPM1B, PPP1CB, PPP2R1B, PPP4R1, PRDM8, PREX2, PRICKLE2, PRKAG3, PRKCH, PRKD1, PRKD3, PRKX, PROCR, PROSER2, PRR16, PRSS23, PRTG, PSTK, PTGR3, PTPDC1, PTPN13, PTPN14, PTPN18, PTPN21, PTPN3, PTPN9, PTPRM, PXDC1, PXK, QPCT, RAB11FIP3, RAB40B, RAB8B, RABL2B, RADIL, RAI2, RALBP1, RANBP17, RANBP9, RAPGEF2, RAPGEF5, RASA2, RASAL2, RASL11B, RBMS1, REPS1, RFNG, RFTN2, RFX3, RGCC, RGL1, RGS11, RGS7BP, RHOBTB1, RHOBTB3, RIMKLB, RIN2, RMDN2, RNF115, RNF130, RNF144A, RNF217, ROR1, RSRP1, RTTN, RUNX2, SAMD5, SAMD9L, SAP30, SCRG1, SEMA3C, SENP7, SEPTIN11, SERTAD2, SESN1, SESN3, SETD3, SETDB2, SEZ6L, SFRP4, SFXN4, SGIP1, SH3RF3, SHOC1, SHROOM3, SHROOM4, SIPA1L1, SIRT5, SKIL, SLBP, SLC10A6, SLC12A6, SLC15A2, SLC22A15, SLC25A45, SLC35E3, SLC36A1, SLC38A6, SLC41A2, SLC44A1, SLC44A5, SLC46A3, SLC49A4, SLC9C1, SLFN13, SLK, SLX4IP, SMAD7, SMAD9, SMAP2, SMARCAL1, SMC4, SMC6, SMURF1, SNCAIP, SNX24, SNX7, SOCS2, SORT1, SOS2, SPAG9, SPATA18, SPATA6, SPOPL, SPRED2, SPTLC3, SSX2IP, ST8SIA4, STK17B, STK24, STK38, STK38L, STK39, STON2, STX7, STXBP5, SUGCT, SULF1, SULT1C4, SUSD4, SVEP1, SVIP, SWAP70, SWT1, SYNE1, SYNPO2, TAB3, TASOR, TATDN1, TBC1D1, TBC1D12, TBC1D32, TBC1D9, TBC1D9B, TBCK, TCP11L2, TDRD10, TFDP2, TGFB2, THBS4, TIPARP, TLCD4-RWDD3, TMEM131L, TMEM132C, TMEM204, TNS3, TOP6BL, TP53I3, TP63, TPD52, TPD52L1, TRIM73, TRIO, TRMT1L, TRMT9B, TSC22D1, TTC39B, TTC7B, TTC8, TTLL7, UACA, UBE2E2, UBE2Q2, ULK2, USP53, UTRN, VAV3, WARS2, WASL, WDR19, WDR48, WEE1, XG, YPEL1, YPEL3, ZBTB41, ZDHHC21, ZKSCAN5, ZMAT1, ZNF227, ZNF233, ZNF235, ZNF274, ZNF276, ZNF280D, ZNF283, ZNF337, ZNF365, ZNF382, ZNF385D, ZNF420, ZNF438, ZNF471, ZNF528, ZNF546, ZNF608, ZNF704, ZNF737, ZNF805, ZNF814, ZNF827, ZNF83, ZNF844, ZRANB1
